Paper: PMC12838304 (part 1 of 2)
Gene lists read by software from the paper's tables and supplementary files (Rummagene). Names were converted to human gene symbols, whatever the organism studied; row order is not kept.

Column: media-2.xlsx-Table_S6-Unnamed_1
Genes (536): A1BG, A2M, ABCE1, ABCG1, ACSL6, ADAR, ADGRG5, AGO2, AHNAK, AIM2, AKR1B1, ALDOC, ALKBH7, ALOX5AP, ALPK1, ANXA2, APOL6, ARHGDIB, ARHGEF3, ARID4B, ARL4C, ARLN, ARRB1, ASB2, ATP5F1A, ATP5PB, ATP5PD, ATP8B4, AURKB, AZI2, B2M, B4GALT1, BCL2L14, BCL7C, BHLHE40, BICRAL, BORCS6, BST2, C12orf57, C18orf32, C1GALT1, CALR, CARD16, CASK, CASP1, CATSPERB, CCDC85B, CCDC88A, CCL5, CCND3, CCNI, CCR1, CD164, CD2AP, CD37, CD38, CD3E, CD48, CDV3, CEMIP2, CEP78, CERS4, CHD2, CHKB, CHLSN, CHMP5, CHST12, CHURC1, CIMAP1B, CIZ1, CLEC2D, CMPK2, CMTR1, CNBP, CNP, COX14, COX4I1, COX5A, COX5B, COX6A1, COX6B1, CPNE2, CRTC3, CSGALNACT1, CXCR3, DCTN2, DDX60, DDX60L, DENND2D, DHRS13, DHX58, DLGAP1, DNAJA1, DNAJC4, DRAP1, DTX3L, DUS2, DUSP4, DYNLT1, ECE1, EEF1A1, EEF1B2, EEF1D, EEF1G, EEF2, EIF2AK2, EIF3D, EIF3F, EIF3K, EIF3L, EIF4A2, EIF4B, EIF4G2, ELF1, ELP5, EMC7, EPHA4, EPSTI1, ERP29, ESYT1, ETV7, FAU, FBL, FBXO39, FBXO6, FCGR3A, FGFBP2, FGR, FLNA, FOXM1, GABARAP, GAPDH, GBP1, GBP4, GBP5, GIMAP1, GIMAP2, GIMAP4, GLUL, GNAI3, GNG5, GPAT3, GPATCH11, GPBP1, GPBP1L1, GPR68, GRK6, GZMA, H1-10, H3-3B, HELB, HELZ2, HENMT1, HERC5, HERC6, HERPUD2, HINT1, HLA-A, HLA-B, HLA-C, HLA-E, HM13, HMCES, HMGN1, HNRNPA2B1, HNRNPDL, HOPX, HSH2D, HYOU1, ICA1L, IER5L, IFFO2, IFI16, IFI27, IFI35, IFI44, IFI44L, IFI6, IFIH1, IFIT1, IFIT2, IFIT3, IFIT5, IFITM1, IFITM2, IFITM3, IFT56, IL16, IL32, IL4R, IL7R, IPCEF1, IRAK2, IRF1, IRF2, IRF7, IRF9, IRGQ, ISG15, ISG20, ITGAE, ITGB2, ITM2C, IZUMO4, JAK2, JPT1, JUN, KCNAB2, KCNMB3, KCNN4, KCNQ5, KIAA0825, KIF3A, KLF2, KLHDC7B, KPNB1, KRT10, LAG3, LAMP3, LAP3, LDHA, LDHB, LGALS3, LGALS3BP, LGALS9, LIG1, LIMD2, LIME1, LIPA, LNPEP, LPIN2, LTB, LY6E, LY6G5C, MATK, MBD5, MCL1, MCOLN2, MKRN1, MOV10, MPST, MRFAP1, MRPS34, MT-ATP6, MT-ATP8, MT-CO1, MT-CO2, MT-CO3, MT-CYB, MT-ND1, MT-ND2, MT-ND3, MT-ND4, MT-ND4L, MT-ND5, MT-ND6, MT1E, MT1F, MT2A, MX1, MX2, MXRA7, MYD88, MYH9, MYL12A, N4BP1, NACA, NAPA, NCAPH, NCF1, NCR3, NDRG1, NFKBIA, NME7, NMI, NOP53, NT5C3A, NUB1, NUCLEOLIN, NUDT18, OAS1, OAS2, OAS3, OASL, OGFR, OTOF, P2RY8, PABPC1, PALM2AKAP2, PAOX, PARP10, PARP11, PARP12, PARP14, PARP8, PARP9, PCGF5, PCLAF, PDLIM1, PFDN5, PFN1, PGAP1, PGK1, PHF11, PI4K2B, PIK3CG, PIM1, PKM, PLAAT4, PLCB1, PLSCR1, PMAIP1, PNPT1, PNRC1, POLM, PPA1, PPIA, PPM1K, PPP1CC, PRDX6, PREP, PRF1, PRKD2, PRKRIP1, PRRC2C, PSMB10, PSMB8, PSMB9, PSME1, PSME2, PTGDR, PUDP, PYHIN1, QKI, RAB37, RABAC1, RABGGTB, RACK1, RAE1, RASGRP2, RBCK1, RBX1, RFLNB, RFX5, RGCC, RGS10, RIGI, RIN3, RIPK1, RNF167, RNF181, RNF213, RNF31, RPL10, RPL10A, RPL11, RPL13, RPL13A, RPL15, RPL17, RPL18, RPL18A, RPL19, RPL21, RPL22, RPL23A, RPL26, RPL27, RPL27A, RPL28, RPL29, RPL3, RPL30, RPL31, RPL32, RPL34, RPL35, RPL35A, RPL36, RPL36A, RPL36AL, RPL39, RPL4, RPL41, RPL5, RPL6, RPL7, RPL7A, RPL8, RPL9, RPLP0, RPLP1, RPLP2, RPS10, RPS11, RPS12, RPS13, RPS14, RPS15, RPS15A, RPS16, RPS17, RPS18, RPS19, RPS2, RPS20, RPS21, RPS23, RPS26, RPS27, RPS27A, RPS28, RPS3, RPS3A, RPS4X, RPS5, RPS6, RPS7, RPS8, RPS9, RPSA, RSAD2, RTP4, RUFY4, S100A4, S1PR4, SAMD9, SAMD9L, SAT1, SCAND1, SCO2, SELL, SEM1, SEPTIN1, SEPTIN9, SERPINB9, SF3A2, SH3BGRL, SH3BGRL3, SH3BP5, SHFL, SHISA5, SLA2, SLC1A4, SLC25A28, SLC25A5, SLC25A6, SLC26A11, SLC39A4, SLFN12L, SLFN5, SMARCD1, SMCHD1, SNX6, SOS1, SP100, SP110, SP140, SPAG1, SPATA6L, SPATS2L, SPN, SPTLC2, SRSF5, ST8SIA6, STAT1, STAT2, STOM, SUMO2, TAB2, TACC3, TAF1D, TAP1, TAP2, TARBP1, TBC1D1, TBCD, TC2N, TDRD7, TENT5A, TGFB1, TGFBR1, TGM1, TIMP1, TIPARP, TMA7, TMED8, TMEM123, TMEM140, TMEM208, TMEM237, TMSB10, TMSB4X, TNFAIP3, TNFSF10, TOMM7, TPT1, TRAF1, TRAFD1, TRANK1, TRIM14, TRIM21, TRIM22, TRIM25, TRIM38, TRIM5, TRIM69, TRIP4, TUBA4A, TXNIP, TYMP, UBA52, UBC, UBE2L6, UBXN11, UNC93B1, UQCR10, USP15, USP18, UTRN, UVRAG, UXT, VIM, VTI1B, XAF1, XRN1, ZBP1, ZCCHC2, ZFP36L1, ZNF24, ZNF26, ZNF446, ZNF581, ZNF821, ZNF844, ZNFX1

Column: media-2.xlsx-Table_S7-Unnamed_1
Genes (737): AAK1, ABCA2, ABLIM1, ABTB1, ACAP1, ACTB, ACTG1, ADAR, ADK, ADRB2, AGAP1, AHNAK, AIM2, AKAP1, AKAP11, AKR1C3, ALDOC, ALKBH7, ALOX5AP, AMY2B, ANGPTL6, ANXA2R, AP2M1, APBA2, APOL2, APOL6, AQP11, ARAP2, ARHGAP45, ARHGAP9, ARHGDIB, ARID5B, ARL2BP, ARL4C, ARL6IP5, ARL6IP6, ARLN, ARRDC3, ATP5MJ, ATRIP, AUTS2, AZI2, B2M, B3GAT1, BCL11B, BIN2, BLOC1S2, BST2, BTF3, BTN3A1, BTN3A2, BTN3A3, C11orf58, C12orf57, C12orf75, C16orf46, C1D, C1GALT1, C1orf162, C6orf62, CALR, CAP1, CARD16, CARD19, CASP1, CATSPERB, CBR4, CCDC112, CCDC146, CCDC85B, CCL5, CCND3, CCNDBP1, CCNI, CCNK, CCNT2, CCR1, CD164, CD2, CD300A, CD38, CD3D, CD48, CD52, CD59, CD63, CD69, CD7, CD70, CD86, CD8A, CD99, CDC27, CDK12, CDK17, CDK2AP1, CEP78, CES1, CFLAR, CHD4, CHD9, CHMP5, CHST12, CHURC1, CIMAP1B, CIRBP, CITED2, CKLF, CLEC2D, CLIC1, CLTB, CLU, CMPK2, CMTR1, CNFN, CNP, COA1, COA6, COLGALT2, COMMD6, CORO1A, COX14, COX16, COX4I1, COXFA4, CPOX, CREBRF, CRIP1, CSK, CTBP1, CTDSP1, CTR9, CTSD, CTSS, CTSW, CXCR3, CXCR4, CYP4F22, CYRIB, DAPK2, DCAF11, DDIT3, DDX24, DDX60, DDX60L, DHX58, DIPK2A, DKK3, DNAJA1, DNASE2, DNPEP, DRAP1, DSTN, DTX3L, DUSP1, DUSP18, DUSP5, DUSP6, DYNLL1, DYNLT1, DYRK2, ECE1, EEF1A1, EEF1B2, EEF1D, EEF1G, EEF2, EEIG1, EHD4, EIF1, EIF2AK2, EIF3F, EIF3K, EIF3L, EIF4A2, EIF4B, ELF1, EMC9, EMP3, EPC1, EPHA4, EPSTI1, ERG28, ERGIC2, ERICH3, ERP27, ERVK3-1, ESYT2, ETV7, EVI2B, FADS3, FAM76B, FAM89B, FANCE, FBLN5, FBXL18, FBXO39, FBXO6, FCGR3A, FCMR, FCRL6, FGFBP2, FGR, FKBP11, FLNA, FRY, FXYD5, GAPDH, GBP1, GBP2, GBP4, GBP5, GIMAP2, GK5, GLIPR1, GLIPR2, GMCL1, GON4L, GPATCH11, GPBP1, GPM6B, GPR137B, GPR155, GPR68, GRAMD1C, GRINA, GSDMD, GSTP1, GTF3C4, GYPC, GZMA, H1-10, H1-2, H2AC12, H2AC6, H2AZ2, H3-3A, H3-3B, HAVCR2, HDAC9, HEBP1, HELB, HELZ2, HERC5, HERC6, HERPUD2, HIP1, HLA-A, HLA-B, HLA-C, HLA-DPA1, HLA-DPB1, HLA-E, HLA-F, HLTF, HMGB1, HMGN1, HMGN2, HNRNPA1, HNRNPC, HOPX, HSH2D, HSPA8, HSPD1, ID3, IER2, IER5L, IFI16, IFI27, IFI27L1, IFI30, IFI35, IFI44, IFI44L, IFI6, IFIH1, IFIT1, IFIT2, IFIT3, IFIT5, IFITM1, IFITM2, IFITM3, IGFBP4, IKZF1, IKZF3, IL10RA, IL16, IL21R, IL32, IL6R, IMPDH1, IPCEF1, IRAK2, IRF1, IRF7, IRF9, ISG15, ISG20, ITGA5, ITGB2, ITM2C, JADE2, JAK2, JOSD2, JUN, KAT2A, KBTBD3, KBTBD7, KDELR1, KIAA0040, KIF2A, KIZ, KLF2, KLHDC7B, KLRC3, KLRC4, KLRD1, KMT2E, KPNA1, KPNB1, LAG3, LAIR1, LAP3, LAPTM5, LAT, LAT2, LDLRAD4, LETMD1, LGALS1, LGALS3, LGALS9, LIME1, LIPA, LMNB1, LNPEP, LSP1, LTB, LY6E, LYSMD2, LYST, MAP2K6, MAP9, MATK, MAZ, MBP, MCL1, MCOLN2, MED10, MED12L, MED13, MED20, MMP25, MOB3A, MOV10, MRPL10, MSL3, MT-ATP6, MT-ATP8, MT-CO1, MT-CO2, MT-CO3, MT-CYB, MT-ND1, MT-ND2, MT-ND3, MT-ND4, MT-ND4L, MT-ND5, MT-ND6, MT1E, MT2A, MX1, MX2, MXRA7, MYADM, MYH9, MYL12A, MYO1F, N4BP1, NACA, NAGS, NAPA, NBEAL2, NCF1, NCR3, NDRG3, NHERF1, NINJ1, NIPAL2, NKG7, NMI, NOP53, NT5C3A, NUB1, OAS1, OAS2, OAS3, OASL, ODF2L, OGFR, OGFRL1, OR4D1, ORAI1, OSBPL8, OTOF, P2RY8, PALM2AKAP2, PARP10, PARP11, PARP12, PARP14, PARP4, PARP8, PARP9, PAXX, PBX4, PCGF5, PDCD4, PFDN5, PFKFB3, PFN1, PGK1, PHB2, PHF11, PHF5A, PI4K2B, PITPNC1, PKM, PLAAT4, PLCB1, PLEK, PLEKHF1, PLP2, PLSCR1, PML, PNISR, PNPT1, PNRC1, PNRC2, POMGNT2, PPDPF, PPIA, PPM1K, PPP1CA, PPP1CC, PPP1R14B, PRAG1, PRF1, PRKD2, PRR13, PRSS23, PSMA6, PSMB10, PSMB8, PSMB9, PSME1, PSME2, PSTPIP1, PTGDR, PTMS, PTPN12, PTRHD1, PYHIN1, QKI, RAB18, RAB29, RAB37, RABAC1, RAC2, RACK1, RASAL3, RBCK1, RBMX, REC8, RELCH, RESF1, RFLNB, RFTN1, RGCC, RGS14, RGS9, RHOC, RHOF, RIGI, RNASEK, RNF125, RNF181, RNF213, RNF31, RNPEPL1, RORA, RPL10, RPL10A, RPL11, RPL12, RPL13, RPL13A, RPL15, RPL17, RPL18, RPL18A, RPL19, RPL21, RPL22, RPL23A, RPL26, RPL27, RPL28, RPL29, RPL3, RPL30, RPL31, RPL32, RPL34, RPL35, RPL35A, RPL36A, RPL37A, RPL39, RPL4, RPL41, RPL5, RPL6, RPL7, RPL7A, RPL8, RPL9, RPLP0, RPLP1, RPLP2, RPS11, RPS12, RPS14, RPS15, RPS15A, RPS16, RPS18, RPS19, RPS2, RPS21, RPS23, RPS26, RPS27, RPS27A, RPS28, RPS3, RPS3A, RPS4X, RPS5, RPS6, RPS7, RPS8, RPS9, RPSA, RSAD2, RTN4R, RTP4, RUNX3, S100A10, S100A4, S1PR1, S1PR4, SAMD1, SAMD9, SAMD9L, SAMHD1, SAMM50, SAT1, SATB1, SCO2, SDF2, SEC24C, SEMA4C, SEPTIN1, SEPTIN9, SERF2, SERINC1, SETX, SFXN5, SGSH, SH3BGRL3, SHFL, SHISA5, SIGIRR, SIPA1, SLC1A5, SLC1A7, SLC20A1, SLC25A26, SLC25A3, SLC25A5, SLC25A6, SLC2A4RG, SLC35D2, SLC39A4, SLC3A2, SLC66A2, SLCO3A1, SLFN5, SLTM, SMCHD1, SNX6, SORL1, SP100, SP110, SP140, SPATS2L, SPCS3, SPG11, SPMIP8, SPN, SPTLC2, SQOR, SREBF2, SRSF10, SSBP4, SSH2, ST8SIA6, STARD10, STAT1, STAT2, STMN3, STOM, STYX, SUMO2, SUN2, SYNJ1, SYPL1, TAF1D, TAGAP, TANK, TAP1, TAP2, TATDN1, TBC1D1, TBC1D10C, TBCD, TC2N, TCERG1, TDRD7, TENT5A, TFPT, TGFB1, TGFBR1, TGIF1, THEM4, THTPA, TIMP1, TLE2, TLE5, TLR3, TMC8, TMCC3, TMED9, TMEM123, TMEM140, TMEM62, TMEM63A, TMSB10, TMSB4X, TMUB1, TNFAIP3, TNFRSF10B, TNFSF10, TNFSF9, TNK2, TNRC6C, TOGARAM2, TOMM7, TPST2, TPT1, TRAF3IP3, TRAFD1, TRAK2, TRANK1, TRIM14, TRIM21, TRIM22, TRIM25, TRIM34, TRIM38, TRIM5, TRIM69, TRO, TRPC1, TSLIG1, TSPO, TSPYL1, TTYH2, TUBA4A, TUBB4B, TXNIP, TYMP, UBA52, UBA7, UBC, UBE2D3, UBE2L6, UBE2T, UBXN11, UFD1, UNC93B1, UQCRB, UQCRH, USE1, USP15, USP18, USP31, USPL1, UTRN, UXT, VIM, WDR5B, XAF1, XCL1, XCL2, XIAP, XPO1, XRN1, XYLT1, ZBED4, ZBP1, ZC3H15, ZC3HAV1, ZCCHC2, ZCRB1, ZDHHC20, ZFP36, ZFP36L2, ZNF485, ZNF683, ZNFX1, ZNRF2, ZRSR2, ZSWIM6, ZYX

Column: media-2.xlsx-Table_S8-Unnamed_1
Genes (1329): A1BG, A2M, AAMP, ABCA2, ABHD14B, ABI3, ABRACL, ACAP1, ACIN1, ACTB, ACTG1, ADAM15, ADAM22, ADAM8, ADAR, ADGRG1, ADGRG5, ADHFE1, ADPGK, ADPRM, ADRB2, AFDN, AGFG2, AGRN, AHNAK, AIM2, AKR1C3, ALCAM, ALDH3A2, ALKBH7, ALOX5AP, ALYREF, ANKFY1, ANKIB1, ANKRD12, ANKRD35, ANTKMT, ANXA1, ANXA2R, AOAH, APOBEC3C, APOBEC3G, APOL1, APOL2, APOL6, ARAP2, ARF1, ARFIP2, ARHGAP1, ARHGAP26, ARHGAP35, ARHGAP9, ARHGDIA, ARHGDIB, ARHGEF3, ARID4B, ARID5B, ARIH2, ARL4C, ARL5A, ARL6IP5, ARL6IP6, ARLN, ARPC2, ARRB1, ARRB2, ASB2, ASF1A, ASL, ATF4, ATF7IP2, ATP10A, ATP13A1, ATP2B4, ATP5F1A, ATP5F1C, ATP5F1E, ATP5MG, ATP5PB, ATP6V0C, ATP6V0E1, ATP6V1G1, ATPSCKMT, ATR, ATRIP, ATXN1, AZI2, B2M, BACC1, BAG1, BATF, BAZ1A, BBX, BCL2L14, BCL3, BCL7A, BCL7C, BDP1, BHLHE40, BID, BIN2, BMERB1, BRCA2, BRD2, BRD7, BST2, BTF3, BTG1, BTN3A1, BTN3A2, BTN3A3, BUB1, C11orf58, C11orf68, C12orf57, C12orf75, C19orf53, C1GALT1, C1orf162, C1orf52, C21orf58, C4orf33, C6orf47, C8orf82, CABYR, CACNB3, CALM1, CALR, CAMK4, CAPN2, CAPNS1, CAPZA1, CARD16, CARD19, CARNS1, CASP1, CASP7, CASP8, CAST, CBR4, CBX7, CCDC102A, CCDC107, CCDC125, CCDC146, CCDC85B, CCL3L1, CCL5, CCND3, CCNL1, CCNT2, CCR1, CCSER2, CD101, CD164, CD244, CD247, CD27, CD2AP, CD37, CD38, CD3D, CD47, CD48, CD52, CD55, CD58, CD63, CD68, CD69, CD7, CD82, CD8A, CD96, CDC25B, CDC27, CDC42SE2, CDKN1B, CDKN2AIP, CEBPG, CEBPZ, CEP126, CEP350, CEP85L, CFLAR, CHD2, CHKB, CHMP5, CHORDC1, CHST12, CHURC1, CIAO2A, CIMAP1B, CIRBP, CKB, CKLF, CLCN3, CLDND1, CLEC2D, CLIC1, CLIP4, CLMB, CLMP, CLPP, CLU, CMC1, CMIP, CMPK2, CMTM6, CMTR1, CNBP, CNP, CNPY3, CNR2, COA6, COL6A2, COLGALT2, COMMD3, COMMD6, CORO1A, COX14, COX4I1, COX5A, COX6A1, COX6B1, COX7A2, CPNE7, CREBRF, CRIP1, CRTAM, CRYBG2, CRYL1, CSK, CSNK2B, CST3, CTBS, CTSS, CTSW, CTU1, CUBN, CX3CR1, CXCR3, CXXC5, CYTH2, CYTH4, CYTIP, DARS1, DAZAP2, DBNDD2, DBP, DCAF11, DCP1A, DDAH2, DDHD1, DDIT3, DDIT4, DDRGK1, DDX18, DDX21, DDX24, DDX39A, DDX39B, DDX3Y, DDX54, DDX6, DDX60, DDX60L, DEGS1, DENND2D, DERL2, DGLUCY, DHX57, DHX58, DIPK2A, DIXDC1, DNAJA1, DNAJC4, DNASE1L1, DNASE2, DNPEP, DNPH1, DPM2, DPM3, DRAP1, DTX3L, DUSP4, DYNLT1, DYNLT2B, ECE1, ECHS1, EEF1A1, EEF1B2, EEF1D, EEF1G, EEF2, EFHD2, EHD4, EID1, EIF1, EIF1AY, EIF1B, EIF2AK2, EIF3D, EIF3F, EIF3H, EIF3K, EIF3L, EIF4A2, EIF4B, EIF4E, EIF4E3, EIF4EBP3, EIF4G1, EIF5, EIF5A, ELF1, ELMO1, EMC9, EMP3, ENDOD1, EPC1, EPSTI1, ERAP2, ERCC2, ERCC3, ERCC8, ERH, ERP29, ERVK3-1, ESYT1, ESYT2, ETHE1, ETS1, ETV7, EWSR1, F2R, FAM117A, FAM131B, FAM13B, FAM43A, FAM50B, FAM89B, FAR2, FAU, FBL, FBXO11, FBXO39, FBXO6, FCGR3A, FCHSD2, FCRL3, FCRL6, FCRLB, FGFBP2, FGFBP3, FGFR1OP2, FGR, FIBP, FKBP11, FKBP5, FLNA, FMNL1, FMNL3, FMR1, FNDC3A, FOXN2, FOXN3, FUS, FXYD2, FXYD5, FYN, GALNT10, GALNT6, GAPDH, GBP1, GBP2, GBP3, GBP4, GBP5, GCC2, GDF11, GIMAP1, GIMAP2, GIMAP4, GIMAP5, GIMAP6, GIMAP7, GIMAP8, GLIPR1, GLIPR2, GMFG, GMPR, GNG5, GNLY, GPATCH11, GPBP1, GPR132, GPR155, GPR180, GPR68, GPRIN3, GRINA, GRK2, GRK6, GRPEL1, GSDMD, GTPBP2, GYPC, GZMA, GZMB, GZMH, GZMM, H1-10, H1-2, H1-4, H2AC12, H2AC6, H2AZ1, H2BC12, H2BC13, H2BC18, H2BC5, H3-3B, H4C4, HAX1, HCST, HDGFL3, HELB, HELZ2, HERC5, HERC6, HERPUD1, HERPUD2, HIF1A, HIGD2A, HINT1, HIP1, HIVEP3, HLA-A, HLA-B, HLA-C, HLA-DMA, HLA-DPA1, HLA-DQA1, HLA-DRA, HLA-E, HLA-F, HM13, HMGN1, HMGN2, HMGN4, HNRNPA1, HNRNPA2B1, HNRNPA3, HNRNPC, HNRNPD, HNRNPDL, HNRNPF, HNRNPH3, HNRNPK, HOPX, HPS4, HSD17B11, HSF1, HSH2D, HSP90AB1, HSP90B1, HSPA5, HSPA8, HSPD1, HSPH1, HTATIP2, IARS2, ICAM3, ICOS, ID2, IDI1, IER3, IFI16, IFI27, IFI27L2, IFI30, IFI35, IFI44, IFI44L, IFI6, IFIH1, IFIT1, IFIT2, IFIT3, IFIT5, IFITM1, IFITM2, IFITM3, IFNL1, IFT52, IFT80, IFT88, IGFLR1, IKZF3, IL10RB, IL15, IL16, IL21R, IL23A, IL27RA, IL32, IL4R, IL7R, IL9R, IMP3, IMP4, IPCEF1, IPO7, IQGAP1, IRF1, IRF2BPL, IRF7, IRF9, IRS2, ISG15, ISG20, ITGA4, ITGA6, ITGAL, ITGAM, ITGB1, ITGB2, ITGB7, ITK, ITM2A, ITM2B, ITM2C, JADE2, JAK1, JAK2, JMJD1C, JOSD2, JTB, JUNB, JUND, KBTBD3, KCNA3, KCNN4, KCNQ5, KDELR1, KDM6A, KGD4, KHDRBS1, KIAA0040, KIF2A, KLF2, KLF6, KLHDC7B, KLRB1, KLRK1, KMT2E, KPNB1, L3HYPDH, L3MBTL3, LACTB, LAG3, LAIR1, LAMP3, LAP3, LAPTM5, LARP4, LARP7, LAT, LCA5, LDHB, LDLR, LDLRAD4, LEPROTL1, LETMD1, LFNG, LGALS3, LGALS3BP, LGALS8, LGALS9, LGR6, LIG1, LIME1, LINS1, LIPA, LITAF, LLGL2, LMNA, LMNB1, LNPEP, LONRF1, LPAR6, LPCAT3, LPIN2, LRBA, LSM8, LSP1, LTAP1, LTB, LY6E, LY9, LYAR, LYN, LYSMD2, LZTS2, M6PR, MAN2B1, MANF, MAP2K3, MAP2K7, MAP3K8, MAP4K1, MAP6D1, MAT2B, MATK, MBD5, MBNL1, MCL1, ME2, MEAK7, MED10, MED8, METAP1, MFNG, MGAT4A, MIA3, MICB, MID1IP1, MID2, MIER1, MKRN1, MLKL, MMP24OS, MORC3, MOV10, MPC2, MRFAP1, MRPL10, MRPL11, MRPL17, MRPL20, MRPL28, MRPL41, MRPL42, MRPL57, MRPS15, MRPS16, MRPS18B, MSC, MSL3, MT-ATP6, MT-ATP8, MT-CO1, MT-CO2, MT-CO3, MT-CYB, MT-ND1, MT-ND2, MT-ND3, MT-ND4, MT-ND4L, MT-ND5, MT-ND6, MT1E, MT1F, MT1X, MT2A, MTERF2, MVB12A, MVB12B, MX1, MX2, MXD4, MXI1, MXRA7, MYC, MYCBP2, MYD88, MYDGF, MYH9, MYL12A, MYO1F, MYO1G, MZT2B, N4BP1, NAB2, NACA, NAPA, NASP, NBDY, NBPF10, NCBP2, NCF1, NCOA2, NCOA3, NCOR2, NCR3, NDFIP1, NDUFAF8, NDUFB1, NDUFV2, NF1, NFKBIA, NGLY1, NHERF1, NIN, NIPBL, NKG7, NLRC3, NLRC5, NMI, NOL4L, NOP53, NPM1, NR1H2, NSD3, NSMCE1, NSMCE3, NT5C3A, NTNG2, NUB1, NUDC, NUP35, OAS1, OAS2, OAS3, OASL, OAT, ODF2L, OGFR, OR4D1, ORAI2, ORMDL1, OTOF, OTUB1, OXNAD1, P2RY8, PABPC1, PALM2AKAP2, PAOX, PARP10, PARP11, PARP12, PARP14, PARP4, PARP6, PARP8, PARP9, PAXX, PBX4, PCBP1, PCF11, PCGF5, PCSK7, PDCD6IP, PDE3B, PDE7A, PDGFB, PDGFD, PDIA3, PDLIM2, PDXK, PEF1, PFDN2, PFDN5, PFN1, PGAP1, PGLYRP2, PHB2, PHF1, PHF11, PHF3, PHF5A, PHLDA1, PHTF2, PI4K2B, PIK3R5, PIM1, PIM2, PIP4P1, PLAAT3, PLAAT4, PLCB1, PLCB3, PLCG2, PLEC, PLEKHA1, PLEKHA5, PLEKHF1, PLEKHG3, PLEKHJ1, PLP2, PLSCR1, PLXND1, PMAIP1, PML, PNISR, PNMA1, PNPT1, PNRC1, PNRC2, POLR1D, POLR2L, POLR2M, PPIB, PPM1K, PPM1L, PPM1M, PPP1CC, PPP1R14B, PPP1R18, PPP1R2, PPP2CB, PPP2R5C, PPP3CA, PPP4C, PPP4R3A, PPP4R3B, PRAG1, PRDX4, PRF1, PRICKLE4, PRKAG2, PRKCE, PRKD2, PRP4K, PRPF38B, PRPF40A, PRPF8, PRR13, PRR7, PRRC2C, PRSS23, PSD4, PSMA3, PSMA5, PSMA6, PSMB10, PSMB3, PSMB8, PSMB9, PSMD7, PSME1, PSME2, PSPC1, PTGDR, PTGER4, PTGES3, PTMA, PTP4A2, PTPN7, PTRHD1, PXN, PYHIN1, QKI, QSOX1, RAB37, RAB5IF, RAB8A, RABGGTB, RACK1, RAD21, RAD23A, RALBP1, RALGDS, RALY, RAMAC, RAP1B, RARA, RASAL3, RASGEF1A, RASGRP2, RASSF1, RBBP5, RBBP6, RBCK1, RBL2, RBM39, RBMX, RBX1, RCAN2, RCBTB2, RCSD1, REC8, RELL2, RERE, RESF1, RFLNB, RFTN1, RGCC, RGS1, RGS14, RGS3, RGS9, RHEB, RHOB, RHOC, RHOF, RICTOR, RIGI, RIN3, RNASEK, RNF114, RNF125, RNF149, RNF181, RNF213, RNF31, RNF5, RNF8, RNH1, RNPEPL1, RNPS1, RPAIN, RPAP3, RPL10, RPL10A, RPL11, RPL13, RPL13A, RPL14, RPL15, RPL17, RPL18, RPL18A, RPL19, RPL21, RPL22, RPL23A, RPL24, RPL26, RPL27, RPL27A, RPL28, RPL29, RPL3, RPL30, RPL31, RPL32, RPL34, RPL35, RPL35A, RPL36, RPL36A, RPL37, RPL37A, RPL38, RPL39, RPL4, RPL41, RPL5, RPL6, RPL7, RPL7A, RPL8, RPL9, RPLP0, RPLP1, RPLP2, RPS10, RPS11, RPS12, RPS13, RPS14, RPS15, RPS15A, RPS16, RPS18, RPS19, RPS2, RPS20, RPS21, RPS23, RPS24, RPS25, RPS26, RPS27, RPS27A, RPS28, RPS29, RPS3, RPS3A, RPS4X, RPS4Y1, RPS5, RPS6, RPS7, RPS8, RPS9, RPSA, RSAD2, RSBN1, RSF1, RSRP1, RTP4, RUBCN, RUNX1, RYR1, S100A10, S100A4, S1PR1, S1PR4, S1PR5, SAMD1, SAMD9, SAMD9L, SAMHD1, SAMSN1, SAP30L, SARAF, SAT1, SBDS, SCAF11, SCAND1, SCARB2, SCLT1, SCMH1, SCML4, SCO2, SCPEP1, SELENOK, SELL, SEPTIN1, SEPTIN9, SERBP1, SERF2, SERINC1, SERP1, SERPINB6, SESN1, SETX, SF3A2, SF3B1, SF3B6, SGSM1, SH2D3C, SH3BGRL3, SH3BP2, SH3BP5, SH3GLB2, SH3TC1, SHFL, SHISA5, SIAH2, SIDT1, SIGIRR, SIRAL2, SIRPG, SIVA1, SKI, SKP1, SLA2, SLC11A1, SLC12A2, SLC16A10, SLC18B1, SLC1A1, SLC1A4, SLC22A23, SLC23A2, SLC25A3, SLC25A6, SLC27A3, SLC29A3, SLC2A11, SLC2A4RG, SLC38A1, SLC38A2, SLC38A5, SLC3A2, SLC4A4, SLC4A7, SLC52A2, SLC71A2, SLFN12L, SLFN13, SLFN5, SMAGP, SMCHD1, SNRPD1, SNRPD2, SNRPG, SNU13, SNX18, SNX3, SNX6, SOBP, SOCS1, SOD1, SORL1, SP100, SP110, SP140, SP4, SPATC1L, SPATS2L, SPN, SPNS3, SPTLC2, SQOR, SQSTM1, SRBD1, SRD5A3, SREBF2, SRRM2, SRSF4, SRSF5, SS18L2, SSR2, SSU72, ST8SIA4, ST8SIA6, STAG2, STARD7, STAT1, STAT2, STAT3, STAT6, STING1, STMN3, STOM, STT3A, STX16, STX4, SUB1, SUMO2, SUMO3, SUN2, SUPT20H, SUPT4H1, SUPT5H, SUV39H1, SYNGR2, SYTL1, TAF1D, TAFA1, TAGAP, TAGLN2, TANK, TAP1, TAP2, TARBP1, TBC1D1, TBC1D10C, TBC1D16, TBCA, TBL1X, TC2N, TDRD3, TDRD7, TENT4B, TENT5A, TET1, TFEB, TGFA, TGFB1, TGFBI, TGFBR1, THEM4, THEMIS, THRAP3, TIAM1, TIMD4, TIMM29, TIMP1, TINF2, TLE3, TLK2, TMA7, TMBIM6, TMC8, TMED5, TMED9, TMEM123, TMEM138, TMEM140, TMEM170A, TMEM183A, TMEM184B, TMEM256, TMEM258, TMEM273, TMEM50A, TMOD3, TMPO, TMSB10, TMSB4X, TMUB1, TMX4, TNFAIP3, TNFAIP8, TNFRSF18, TNFRSF1A, TNFRSF1B, TNFSF10, TNFSF12, TNK2, TNRC6B, TOMM7, TOP1, TOR1A, TP53I11, TP53I13, TPI1, TPT1, TRAF1, TRAF3IP3, TRAFD1, TRAK2, TRAM1, TRANK1, TRAPPC8, TRAT1, TRIM14, TRIM21, TRIM22, TRIM25, TRIM34, TRIM38, TRIM41, TRIM44, TRIM5, TRIM56, TRIM69, TRMT112, TRPV2, TSEN54, TSPAN32, TSPO, TSTD1, TTC16, TTC32, TTC39B, TTC39C, TUBA3C, TUBA4A, TUBB4A, TXNIP, TYMP, TZMP1, UBA3, UBA52, UBA7, UBALD2, UBASH3A, UBB, UBC, UBE2B, UBE2D3, UBE2L6, UBOX5, UBR2, UBXN11, UCP2, UGP2, UHRF2, ULK4, UNC93B1, UPF2, UQCR10, UQCRB, UQCRHL, URI1, URM1, USP15, USP18, USP25, USP3, USP33, USP9Y, USPL1, UTRN, UTY, UVRAG, UXS1, UXT, VAPB, VASH1, VCPKMT, VIM, VMA22, VPS51, VSIR, WASHC4, WBP2, WDFY1, WDR35, WDR41, WDR54, WDR83OS, WIPF1, XAF1, XCL2, XIAP, XPO1, XRN1, XYLT1, YEATS2, YTHDC1, ZAP70, ZBP1, ZC3HAV1, ZC3HAV1L, ZCCHC2, ZFC3H1, ZFP3, ZFP36, ZFP36L1, ZFY, ZFYVE28, ZNF107, ZNF217, ZNF230, ZNF248, ZNF267, ZNF276, ZNF318, ZNF417, ZNF575, ZNF581, ZNF620, ZNF683, ZNF713, ZNF749, ZNF821, ZNFX1, ZNRF1, ZNRF2, ZYX
